Gene lists read by software from the paper's tables and supplementary files (Rummagene). Names were converted to human gene symbols, whatever the organism studied; row order is not kept.

Genes (497): A2ML1, AADAC, ACOXL, ACSM6, ACTL8, ADAMTS20, ADH1B, ADH1C, ADH7, AGR3, AIM2, AKR1B10, AKR1C2, ALDH1L1, ALDH3A1, ALPP, ALX1, AMIGO3, AMTN, ANKFN1, ANKRD34B, ANXA10, APOD, AR, ATP12A, ATP1A4, AZGP1, B3GALT5, B4GALNT4, BARX1, BARX2, BCAS1, BHMT, BMP3, BMP5, BMP7, BNC1, BTBD16, C12orf56, CA4, CA9, CACNA1I, CACNG4, CALML3, CALML5, CAPN13, CAPN6, CAPN8, CAPN9, CAPNS2, CASP14, CASQ1, CCDC60, CCL15, CDKN2A, CDSN, CDX2, CEACAM5, CEACAM6, CEACAM7, CECR2, CERS3, CFAP47, CFHR4, CGB8, CHL1, CLCA2, CLCA4, CLDN22, CLDN3, CLDN8, CLDN9, CLEC2L, CLIC6, CLPSL1, CNTN3, CNTN5, COL17A1, COX7B2, CP, CPNE4, CRCT1, CRH, CRISP3, CRTAC1, CSAG1, CST1, CTAG2, CTAGE15, CTAGE6, CTSE, CWH43, CXCL17, CYP11A1, CYP1A1, CYP24A1, CYP2C18, CYP2W1, CYP4B1, CYP4F22, CYP4F8, DAB1, DDX3Y, DEFB1, DEFB126, DHRS2, DIRAS2, DKK1, DKK4, DMBT1, DMBX1, DMRT2, DMRTA1, DMRTA2, DNER, DRD1, DSC3, DSG1, DSG3, DUOXA2, EEF1A2, EIF1AY, EMX2, EN1, EN2, ENTREP2, EPGN, EPHX3, EPS8L3, ERN2, ERVV-1, ERVV-2, EVPLL, EVX1, F8A3, FABP4, FAM25A, FAM25C, FAM25G, FAM3B, FAM3D, FAT2, FBN2, FEZF1, FGFBP1, FOLR1, FOXD1, FOXE1, FOXJ1, FOXL2, FOXN1, FREM2, FRMPD4, FUT6, FUT9, FXYD4, GABBR2, GABRB3, GABRG2, GABRQ, GABRR1, GAL, GBP6, GDPD2, GGTLC3, GJB1, GLDC, GPR158, GPR15LG, GPR78, GPX2, GREB1L, GRIN2D, GRP, GSDMC, GSTA1, GSTM1, GUCA2A, HES2, HMGA2, HMGCS2, HNF1B, HNF4G, HORMAD1, HOXA9, HOXB13, HOXC10, HOXC11, HOXC4, HOXC8, HOXC9, HOXD11, HOXD13, HPGD, HS3ST5, HS3ST6, HS6ST3, HSD17B2, HSD3B1, HTR2C, HTR7, IFNE, IGF2, IGF2BP3, IGFL1, IL1A, IL36RN, INA, IRX3, IRX4, ITLN1, IVL, KDM5D, KIF1A, KLHDC7A, KLK10, KLK13, KLK5, KLK6, KLK7, KLK8, KRT1, KRT13, KRT14, KRT16, KRT20, KRT23, KRT31, KRT33B, KRT4, KRT5, KRT6A, KRT6B, KRT6C, KRT74, KRT75, KRT77, KRTDAP, LCN2, LGALS7, LGALS7B, LGR5, LHX1, LIN28B, LIPK, LOC102724197, LRP1B, LY6D, LY6G6C, LYPD2, MAGEA1, MAGEA10, MAGEA11, MAGEA12, MAGEA2, MAGEA2B, MAGEA3, MAGEA4, MAGEA6, MAGEA9, MAGEA9B, MAGEC2, MAGED4, MAL, MAPK4, MB, MKRN3, MMP10, MMP12, MMP13, MOGAT2, MSI1, MSLN, MSMB, MTUS2, MUC15, MUC16, MUC2, MUC4, MUC5AC, MYBPC1, MYCN, MYEOV, MYO3A, MYT1, NBPF4, NBPF6, NCCRP1, NEFL, NEFM, NGB, NHERF4, NHLH2, NKAIN2, NKX1-2, NKX2-8, NKX6-1, NKX6-2, NLGN4Y, NLRP2, NLRP7, NPIPA8, NPIPB15, NR1H4, NTS, NUTM2E, ODAM, OGDHL, OLFM4, PADI1, PADI3, PALM3, PCDH20, PCP4, PCP4L1, PCSK1N, PCSK9, PDX1, PDZK1IP1, PEG10, PGLYRP3, PGLYRP4, PHGR1, PI3, PIGR, PIGY, PKHD1, PLA2G2A, PLA2G2F, PLA2G3, PLEKHG4B, PLEKHS1, PLPPR1, PM20D1, PNCK, POPDC3, POTEF, POU3F1, POU4F1, POU6F2, PPP1R14C, PPP1R1B, PPP2R2C, PRAC2, PRAME, PRIMA1, PRR9, PRSS2, PRSS21, PRSS3, PSAPL1, PSCA, PSG4, PSORS1C2, PTCHD1, PTH2R, PTN, PTPRQ, PTPRR, PTPRZ1, PVALB, PWP2, RBP4, RHCG, RIMBP3B, RIPPLY2, RNF186, RORC, RPS4Y1, RSPO4, S100A12, S100A2, S100A7, S100A7A, S100A8, S100A9, SACK1A, SACK1C, SBSN, SCEL, SCGB1A1, SCNN1A, SCNN1G, SCUBE2, SDR16C5, SERPINB13, SERPINB2, SERPINB3, SERPINB4, SERPINB7, SFTA2, SFTPA2, SGK2, SH3GL2, SHH, SIK1, SIX2, SIX3, SLC14A1, SLC1A6, SLC28A3, SLC30A2, SLC38A4, SLC39A2, SLC44A4, SLC4A4, SLC5A7, SLC6A11, SLC6A2, SLC7A4, SLCO1B3, SLCO6A1, SLPI, SMPX, SNAP91, SNX31, SOX15, SOX2, SOX21, SPDEF, SPDYC, SPINK1, SPINK4, SPMIP8, SPOCK3, SPRR1A, SPRR1B, SPRR2A, SPRR2D, SPRR2E, SPRR3, SPTSSB, SULT1E1, SULT4A1, SYT10, SYT8, TAC3, TBC1D3C, TBC1D3D, TBL1Y, TBX1, TBX20, TCN1, TDRD5, TENM1, TESC, TFF1, TFF2, TFF3, TH, TLR9, TLX3, TMEFF1, TMEM139, TMPRSS11D, TMPRSS11E, TMPRSS2, TMSB4Y, TNNC1, TNNI2, TNNI3, TNNT1, TNNT3, TOX3, TP53TG3D, TPSD1, TRHDE, TRIM31, TRPV6, TSPAN8, TSPEAR, TTR, UGT2B17, UGT2B7, UPK1A, UPK1B, UPK2, UPK3A, UPK3B, USH1G, USP9Y, UTY, VCX, VCX3A, VIL1, VSIG2, VTCN1, VWDE, WFDC5, WNT10A, WNT7A, WSCD2, ZFY, ZIC2, ZIC5, ZNF727, ZSCAN1
Column: 41467_2019_11415_MOESM6_ESM.xls-top_500_genes-BLCA
Caption: in each tumor type and found that many developmental pathways were enriched (Supplementary Data **3**)  Supplementary Data 3

Genes (498): ABCA12, ABCC11, ABCC12, ABCC8, ACTA1, ACTL8, ADAMTS19, ADGRV1, ADH1B, ADIPOQ, AFP, AGR3, AGTR1, AKR7A3, ALOX15, AMH, AMIGO3, AMY1C, ANKRD30A, ANKRD30B, ANO5, ANXA8, ANXA8L1, AQP5, AQP9, ARC, AREG, ARHGAP36, ARHGAP40, ARX, ASCL1, ATP13A4, ATP13A5, ATP6V0A4, ATRNL1, B3GALT5, B3GNT3, BBOX1, BEX1, BMPR1B, BPIFB1, BPIFB2, BRINP2, BRINP3, C14orf180, C16orf89, C19orf33, C2CD4A, C6, CA9, CACNG1, CACNG6, CALML3, CALML5, CAPN6, CAPN8, CAPSL, CASP14, CBLN2, CCDC187, CCL7, CCNO, CDSN, CEACAM5, CEACAM6, CECR2, CFAP126, CFAP46, CHAD, CHRM1, CHST8, CIDEA, CIDEC, CLCA2, CLDN22, CLEC3A, CLIC6, CLSTN2, CNTFR, CNTNAP2, COL17A1, COL2A1, CP, CPB1, CPNE4, CRABP1, CRISP3, CST1, CST4, CST5, CST9, CTAGE6, CTNND2, CWH43, CXCL17, CYP2A6, CYP2A7, CYP4B1, CYP4F22, CYP4X1, CYP4Z1, DACH1, DCD, DCDC2, DDI2, DEFB132, DHRS2, DIO1, DKK1, DLGAP1, DLK1, DLX1, DLX2, DOK7, DSC3, DSG1, DSG3, EDN3, EEF1A2, ELF5, ELOVL2, EMX1, EN2, ENTREP2, EPHA8, EPYC, ERICH3, EVPLL, F7, F8A3, FABP4, FABP6, FABP7, FADS2, FAM3B, FAM81B, FAT2, FCN2, FGB, FGFBP1, FIBCD1, FOLR1, FOXD1, FOXD3, FOXI1, FOXJ1, FREM2, FSIP1, FUT3, GABRB3, GABRP, GATA4, GATA5, GFRA1, GHRH, GJB1, GJB3, GJB5, GLDC, GLRA3, GLYATL1, GLYATL2, GP1BB, GP2, GPD1, GPR158, GPRIN2, GRB14, GREB1, GRIA2, GRIK3, GRM4, GRPR, GSTA1, GSTM1, H3C8, HAPLN1, HEPACAM2, HGD, HHIPL2, HMGCS2, HOXB1, HOXB13, HOXC11, HOXC12, HS6ST3, IGDCC3, IGFALS, IGFL1, IGSF1, IL20, INSM1, IRX1, IRX4, IVL, KCNC2, KCNF1, KCNH1, KCNJ3, KIF1A, KISS1R, KLHDC7A, KLK10, KLK11, KLK12, KLK5, KLK6, KLK7, KLK8, KNDC1, KRT13, KRT14, KRT15, KRT16, KRT17, KRT23, KRT31, KRT37, KRT4, KRT5, KRT6A, KRT6B, KRT6C, KRT75, KRT81, LBP, LCN2, LGALS9B, LIN7A, LOC102724197, LRG1, LRP1B, LRP2, LRRC26, LRRC31, LRTM2, LTF, LY6D, LY6G6C, LY6K, LYPD8, MAG, MAGEB17, MAOB, MAPK4, MAPT, MARCO, MAT1A, MCCD1, MCIDAS, MIA, MKRN3, MMP1, MMP10, MMP12, MMP13, MNX1, MOGAT2, MRAP, MS4A15, MS4A18, MS4A8, MSI1, MSMB, MT1A, MT1G, MUC15, MUC16, MUC2, MUC5AC, MUC5B, MUC6, MUCL1, MYBPC1, MYL7, MYT1, NAT1, NBPF4, NBPF6, NCAM2, NCCRP1, NDP, NEK10, NELL2, NEURL1, NKAIN1, NKX1-2, NKX2-2, NLRP2, NLRP5, NMU, NOVA1, NPIPA2, NPIPA8, NPIPB15, NPY1R, NPY5R, NTS, NXPH1, OBP2B, OLFM4, ONECUT2, ORM1, ORM2, OXGR1, PAH, PAX2, PAX7, PCK1, PCOLCE2, PCSK1N, PDZK1, PEG10, PGLYRP2, PGR, PHF21B, PHGR1, PHYHD1, PI3, PIGR, PIGY, PIP, PKP1, PLA2G3, PLCH1, PLIN1, PLIN4, PLPPR1, PLPPR3, PNLIPRP2, PNMT, POF1B, PON3, POTED, POTEE, POTEF, PPP1R14C, PPP1R1B, PPP2R2C, PPP4R4, PRAC2, PRAME, PRB3, PRODH, PROM1, PRSS21, PRTN3, PSCA, PSG4, PTPN20, PTPRQ, PTPRT, PTPRZ1, PVALB, PWP2, PYDC1, RAB6C, RASAL1, RASSF10, RBM24, RET, RGS22, RIC3, RIMBP3B, RIMS4, RNF183, ROBO2, ROPN1, RP1, S100A1, S100A7, S100A7A, S100A8, S100A9, S100P, SACK1A, SACK1E, SCAND3, SCGB1D2, SCGB2A1, SCGB2A2, SCGB3A1, SCGN, SCNN1G, SCUBE2, SDR16C5, SERPINA11, SERPINA5, SERPINA6, SERPINA9, SERPINB2, SERPINB5, SERPINB7, SEZ6L, SFRP1, SFTPA2, SHISA2, SIK1, SIX3, SLC13A2, SLC1A1, SLC26A3, SLC30A8, SLC34A2, SLC5A1, SLC5A8, SLC6A11, SLC6A14, SLC6A4, SLC7A2, SLC7A3, SLC7A4, SLC9A2, SLITRK6, SLURP1, SMYD1, SORCS1, SOSTDC1, SOWAHA, SOX10, SOX2, SP5, SPAG17, SPDYC, SPESP1, SPINK8, SPMAP2, SPMIP5, SPTSSB, STAC2, STC2, STK32B, STMND1, SULT4A1, SUSD3, SYT1, SYT13, SYT8, SYT9, SYTL5, TAC1, TAT, TBC1D3C, TBC1D3D, TBX1, TBX20, TCN1, TFAP2B, TFF1, TFF3, TGM3, TH, THRSP, TLX1, TMC5, TMEFF1, TMEM132C, TMEM150C, TMEM179, TMEM215, TMPRSS3, TMPRSS6, TNNI3, TNNT1, TPRG1, TPSD1, TPSG1, TRH, TRPV6, TSPAN8, TTC36, TUBA3D, TUBA3E, UGT2B11, UGT2B15, UGT2B17, UGT2B28, UMOD, UNC5A, VGLL1, VIL1, VSIG2, VSTM2A, VSTM2L, VTCN1, VWDE, WDR72, WFDC2, WFDC6, WIF1, WNK4, ZFP57, ZIC1, ZIC2, ZIC4, ZMAT4, ZNF385B, ZSCAN1
Column: 41467_2019_11415_MOESM6_ESM.xls-top_500_genes-BRCA
Caption: in each tumor type and found that many developmental pathways were enriched (Supplementary Data **3**)  Supplementary Data 3

Genes (497): A1BG, AADAC, ABCB1, ABCB11, ABCB4, ABCC2, ABCG5, ABCG8, ACE2, ACKR1, ACOT12, ACSM2A, ACSM2B, ACTBL2, ADAMTS16, ADCY8, ADGRF4, ADGRG7, ADH1A, ADH1B, ADH1C, ADH4, AFM, AFP, AGR2, AGR3, AGXT, AGXT2, AHNAK2, AHSG, AJAP1, AKR1B10, AKR1D1, ALB, ALDH3B2, ALDH8A1, ALDOB, AMBP, AMIGO3, ANGPTL3, ANKRD1, ANKRD2, ANXA10, ANXA8, ANXA8L1, AOX1, APCDD1L, APOA1, APOA2, APOA4, APOA5, APOB, APOC3, APOC4, AQP5, AQP9, ARG1, ARHGAP40, ASGR2, ATP13A4, ATP8A2, B3GALT2, BARX2, BCO1, BHMT, BHMT2, C19orf33, C19orf81, C2CD4A, C2CD4B, C8A, C8B, C9, C9orf152, CA12, CA4, CA9, CACNG4, CADM3, CADPS, CALB2, CALCA, CALCB, CAPN6, CAPN8, CASR, CCDC187, CCL19, CCNJL, CD1A, CD5L, CDC20B, CDH16, CDH6, CDO1, CEACAM6, CEACAM7, CES1, CFHR1, CFHR2, CFHR3, CFHR4, CFHR5, CHRNA4, CHST4, CHST8, CKMT1B, CLDN22, CLDN8, CNTN3, CNTNAP5, COCH, COL9A3, CP, CPN1, CPN2, CPS1, CR2, CREB3L3, CRHR1, CRIP3, CRP, CST1, CTAGE6, CTSE, CUX2, CXCL13, CXCL5, CXCL6, CYP2A6, CYP2B6, CYP2C8, CYP2E1, CYP39A1, CYP3A4, CYP4A11, CYP4A22, CYP4F2, CYP4F3, CYP8B1, CYS1, DACT2, DAO, DDX3Y, DIO1, DKK1, DLK1, DLX6, DMBT1, DMGDH, DNER, DPYS, DSC3, DSG1, ECEL1, EGF, EIF1AY, EMX1, EN2, ENPP2, ENTPD3, EPHA7, EPHB3, EPHX3, EVPL, EVPLL, EVX1, EYA4, F13B, F2, F7, F8A3, F9, FABP1, FABP6, FAM135B, FAM3B, FAM3D, FAM81B, FAT3, FCN2, FDCSP, FETUB, FGA, FGB, FGF19, FGF21, FGG, FGL1, FIGNL2, FMO1, FOXE1, FOXJ1, FREM2, FTCD, FUT3, FXYD3, GAD2, GAL3ST2, GALNT14, GBA3, GBP7, GCGR, GGT6, GJB4, GLYAT, GLYATL1, GOLGA8T, GP1BB, GP2, GRM5, GRP, GSTA1, GSTA2, GSTM1, GYS2, H2AC13, H3C10, HAMP, HAO1, HAO2, HAPLN1, HMGCS2, HOXA10, HOXA13, HOXA6, HOXB13, HOXB7, HOXB8, HOXB9, HOXC6, HOXC8, HOXC9, HP, HPD, HPGD, HPR, HPX, HRG, HS6ST2, HSD17B6, IBSP, IGF2BP1, IGFBPL1, IGFL1, IL20RA, INHBC, INHBE, IRX2, IRX3, IRX6, ISX, ITGB6, ITIH2, ITIH3, KCNH2, KCNJ13, KCNJ16, KCNK2, KCNK9, KCNS1, KCTD14, KDM5D, KIF1A, KLK10, KLK11, KLK13, KLK6, KNG1, KRT14, KRT16, KRT17, KRT23, KRT6A, KRT6B, KRT6C, KRT81, KRT83, KRTAP1-1, LBP, LCN2, LECT2, LEMD1, LGALS7B, LHFPL3, LHFPL4, LPA, LRRC31, MAB21L2, MAT1A, MBL2, MFSD6L, MMEL1, MOGAT2, MROH2A, MSLN, MT1G, MT1H, MTNR1A, MTTP, MUC5B, MUC6, MYEOV, NAT2, NEB, NEFL, NEU4, NHERF4, NKX2-8, NLGN1, NLGN4Y, NLRP2, NPIPA2, NPIPB15, NPTX2, NTS, OCA2, OGN, OIT3, OLFM4, OR10Q1, OR12D2, ORM1, ORM2, OTC, OTP, OVOL1, PADI3, PAEP, PAQR9, PAX2, PCK1, PCSK1N, PEG10, PF4V1, PGLYRP2, PIGY, PKLR, PKP1, PLA2G12B, PLA2G2A, PLEKHS1, PLG, PODXL2, PON1, POU2AF2, POU3F3, PPP1R14C, PPP1R14D, PPP1R1B, PPP2R2C, PRAME, PRAMEF8, PRAP1, PRKG2, PRODH2, PROM2, PROZ, PRSS2, PRSS21, PRSS3, PSG4, PTH2R, PWP2, PYDC1, RASSF10, RASSF9, RBP4, REG1A, REG1B, RGS4, RIC3, RIMBP3B, RPS4Y1, RTL1, RTP3, S100A1, S100P, SAA2, SAA4, SCGN, SCNN1A, SEMA3E, SERPINA10, SERPINA11, SERPINA7, SERPINB5, SERPINC1, SERPIND1, SERPINF2, SFRP2, SFRP5, SFTA2, SH3RF2, SIK1, SIX2, SLC10A1, SLC13A5, SLC17A2, SLC22A1, SLC22A10, SLC22A31, SLC22A7, SLC25A47, SLC26A9, SLC27A2, SLC28A3, SLC2A2, SLC38A4, SLC39A5, SLC44A4, SLC44A5, SLC5A1, SLC5A8, SLC6A11, SLC6A14, SLC6A19, SLC7A4, SLC9A2, SLCO1B1, SLCO1B3, SMIM24, SMLR1, SNAP91, SORCS1, SP8, SPAG17, SPDEF, SPHK1, SPIB, SPINK1, SPRR1A, SPRR3, SRD5A2, SSTR5, ST8SIA3, SUCNR1, SULT1C2, SULT1C4, SULT1E1, SULT2A1, SULT4A1, TACSTD2, TBC1D3C, TBC1D3D, TBL1Y, TCN1, TDRD5, TF, TFF2, TFPI2, TGFBR3L, THRSP, TINAG, TMEM171, TMEM179, TMEM72, TMEM82, TMPRSS11E, TMPRSS13, TMPRSS3, TMSB4Y, TNNI3, TOX3, TRHDE, TRIM29, TRIM50, TSPAN8, TTLL6, TTR, TTYH1, UBE2U, UGT2B10, UGT2B11, UGT2B4, UGT2B7, UGT3A1, UROC1, USP9Y, UTY, VAT1L, VGLL1, VSIG2, VWA2, VWDE, WFDC2, WIF1, WNT5B, YBX2, ZFY, ZIC2, ZIC4, ZIC5, ZMAT4, ZNF536, ZNF727, ZPLD1
Column: 41467_2019_11415_MOESM6_ESM.xls-top_500_genes-CHOL
Caption: in each tumor type and found that many developmental pathways were enriched (Supplementary Data **3**)  Supplementary Data 3

Genes (491): ABCA12, ABCC2, ABCG8, ABHD12B, ACE2, ACSL6, ADAMTS19, ADH1C, ADTRP, AGR3, ALDH1L1, ALDOB, AMH, AMIGO3, ANXA10, AQP8, ARHGAP40, ASIC2, ATOH1, ATP12A, ATP6V0A4, AXDND1, B3GNT6, B4GALNT4, BEST2, BEX2, BEX5, BMP7, BRINP3, BRSK2, C11orf86, C12orf56, C6orf15, CA1, CA4, CA8, CA9, CACNG4, CALCA, CALHM3, CALML3, CAMKV, CAPN6, CARTPT, CCDC60, CCL25, CD177, CDH16, CDSN, CEACAM18, CEACAM7, CEL, CEP15, CFAP144, CHGA, CHIT1, CHP2, CHRM2, CHST4, CHST5, CKMT2, CLC, CLCA1, CLCA4, CLDN10, CLDN2, CLDN22, CLDN8, CLEC18C, CNTFR, CPA6, CPN1, CPS1, CRABP1, CST1, CTSE, CWH43, CXCL17, CXCL5, CYP24A1, CYP2C19, CYP2W1, CYP4X1, DACT2, DCANP1, DCDC2, DDX3Y, DEFA5, DEFA6, DES, DHRS9, DKK1, DKK4, DLX3, DLX6, DMBT1, DMKN, DMRT2, DMRTA2, DPP10, DRD2, DRGX, DSC3, DSG3, DUOX2, DUOXA2, ECHDC3, EDAR, EGF, EIF1AY, ELAPOR2, ELAVL2, ELF5, EMX1, EN2, ENPP3, ENTREP2, EPYC, ERAP2, EREG, ERP27, EVPLL, EVX1, EYA1, F2, F7, F8A3, FABP1, FABP2, FAM177B, FAM3B, FBXO2, FCGBP, FER1L6, FEZF1, FGA, FGB, FGF19, FGF20, FIBCD1, FOLR1, FOXD1, FOXI1, FOXJ1, FREM1, FREM2, GABRA2, GABRA4, GABRB1, GABRB2, GABRP, GAD1, GALNTL6, GATA4, GBA3, GCG, GDF10, GJB5, GLRA2, GNG4, GNGT1, GOLGA6L2, GP1BB, GPR15, GRB14, GRK1, GRM8, GRP, GSTA1, GSTM1, GSTT2, GUCA2A, GUCA2B, HABP2, HAND1, HAVCR1, HEPACAM2, HHLA1, HMGCS2, HOXC11, HOXC6, HOXC8, HOXC9, HOXD12, HOXD13, HS6ST2, HSD3B1, HSFX2, HSPB3, HTR4, IBSP, IGF2BP3, IGFALS, IGFBP1, IGFL1, IL17A, IL17F, INSL5, INSM1, IRX2, ISM2, ITIH6, ITLN1, ITLN2, JCHAIN, KBTBD12, KCNJ12, KCNJ3, KCNK9, KCTD16, KDM5D, KLHL34, KLK10, KLK11, KLK12, KLK13, KLK3, KLK6, KLK7, KLK8, KLRG2, KRT16, KRT23, KRT4, KRT40, KRT6A, KRT6B, KRT6C, KRT75, KRT83, KRTAP5-2, L1TD1, LCN15, LEFTY1, LEFTY2, LHFPL3, LHFPL7, LOC102724197, LRFN2, LRRN1, LRRTM1, LY6D, LY6G6D, LYPD8, MAGEA11, MAGEA3, MAGEA6, MAGEB17, MALRD1, MAP7D2, MAPK4, MAT1A, MMP20, MMP7, MS4A12, MS4A15, MSI1, MSLN, MT3, MTTP, MUC12, MUC17, MUC2, MUC4, MUC5AC, MUC5B, MUCL1, MYADML2, MYBPHL, NALF2, NAT8, NBPF4, NBPF6, NEUROG2, NEUROG3, NKAIN2, NKX2-2, NLGN4Y, NMUR2, NOL4, NOTUM, NPC1L1, NPIPA2, NPIPA8, NPIPB15, NPIPB8, NPSR1, NPTX2, NR1H4, NRAP, NRN1, NTRK2, NTS, NTSR1, NUTM2E, NXPE1, NXPE4, NXPH4, OBP2B, OCA2, ODAM, OGDHL, OGN, OLFM4, OMD, OR2W3, ORM1, OTC, PADI3, PAH, PAX5, PAX9, PCDH20, PCDH8, PCP4, PCSK1, PCSK1N, PENK, PGLYRP4, PHYHIPL, PIGR, PIGY, PIPOX, PIWIL1, PKHD1, PKLR, PLA2G12B, PLA2G2A, PLA2G2F, PLA2G3, PLA2G4A, PLPPR1, PNLIPRP2, POTEF, POU2AF2, POU4F1, POU6F2, PPBP, PPP2R2C, PRAC1, PRAC2, PRAME, PRDM13, PRKCG, PRR9, PRSS2, PRSS33, PRSS51, PRSS56, PSCA, PSG1, PWP2, PYY, RASGEF1A, RBFOX1, RBP2, REG1A, REG1B, REG3A, REG4, RETNLB, RFX6, RGPD2, RIMBP2, RIMBP3B, RIMBP3C, RLBP1, RP1, RPS4Y1, RTN4RL1, RUMY2, SAA1, SAA4, SACK1C, SBSPON, SCAND3, SCEL, SCGB2A1, SCGB3A2, SCNN1B, SDR16C5, SEMG1, SERPINA4, SERPINA6, SERPINA7, SERPINB2, SERPINB7, SERPIND1, SFRP5, SHISA6, SI, SIK1, SIX2, SIX3, SLC13A2, SLC13A3, SLC18A1, SLC1A7, SLC26A3, SLC28A2, SLC28A3, SLC35D3, SLC38A4, SLC39A2, SLC44A5, SLC4A4, SLC6A14, SLC6A19, SLC6A4, SLC9A3, SLCO1B3, SLFN13, SLITRK6, SLN, SMOC1, SMPX, SMYD1, SOX1, SOX14, SOX2, SOX8, SP8, SPACA3, SPINK4, SPMIP5, SPP1, SPRR1B, SPRR2A, SPRR2D, SPRR3, SPTSSB, SST, SSTR5, SULT1C3, SULT4A1, SVOPL, SYN3, TAC1, TACSTD2, TBC1D3C, TBC1D3D, TBX10, TBX20, TCN1, TCP11, TFF2, TLR9, TM4SF20, TMEM178B, TMEM252, TMIGD1, TMSB4Y, TNFRSF6B, TNNI3, TNNT1, TPSD1, TPSG1, TRIM54, TRIM7, TRIM71, TRIM74, TSPEAR, TTR, UCN3, UGT2A3, UGT2B10, UGT2B15, UGT2B17, UNC93A, URAD, USP9Y, UTY, VGLL1, VIP, VSIG2, VSTM2A, VSTM2L, VTCN1, VWDE, WDR72, WIF1, WT1, XKR6, XPNPEP2, ZFP57, ZFY, ZG16, ZIC2, ZIC5, ZNF280A, ZNF730
Column: 41467_2019_11415_MOESM6_ESM.xls-top_500_genes-COADREAD
Caption: in each tumor type and found that many developmental pathways were enriched (Supplementary Data **3**)  Supplementary Data 3

Genes (494): ACCSL, ACTC1, ACTG2, ACTN2, ACTN3, ACY3, ADH1B, AFF2, AGR2, AHSP, AICDA, AMIGO3, ANKRD18B, ANKRD34B, ANKS1B, ANO3, APOC2, AQP4, AQP9, ARHGEF33, ARL14, ARL14EPL, ARPP21, ASCL1, ASTN1, AZGP1, B4GALNT3, BCAS1, BCL2L10, BEX5, BHLHA15, BNIP5, BTBD16, BTNL9, C19orf81, C5orf46, C7, CA12, CA8, CA9, CACNA1I, CACNA2D3, CACNG3, CAMK2N2, CAMP, CAPN6, CBLN1, CBLN2, CCDC110, CCDC187, CCL11, CCL17, CCL21, CCL22, CCL24, CCL25, CCL8, CCR10, CCR6, CCR8, CD163, CD177, CD1B, CD1C, CD1E, CD24, CD28, CD40LG, CES1, CES5A, CHDH, CHIT1, CILP, CKMT1A, CLDN14, CLDN20, CLDN3, CLEC6A, CLGN, CLMB, CLVS1, CNPY1, CNR1, CNTN6, CNTNAP4, COL10A1, COL11A1, COMP, CP, CPA5, CPA6, CR2, CRABP1, CRYBA4, CRYBG3, CRYM, CSAG1, CSF3, CST1, CST2, CTAGE15, CTAGE4, CTAGE6, CTNND2, CTRB1, CXCL5, CXCL6, CXCL8, CYP24A1, CYP27B1, CYP2C8, CYP2J2, DCANP1, DCSTAMP, DDN, DDX3Y, DIO2, DKK1, DLGAP1, DLX3, DMRTA1, DNAH8, DNAJC12, DNASE1L3, DNASE2B, DNMT3L, DOK7, DUSP15, DUSP29, EDN2, EEF1A2, EGFL6, EIF1AY, EML6, ENPP3, ENPP7, EPB41L4B, EPCAM, EPHB1, EPYC, ERBB4, ERICH5, ERICH6B, ERVV-1, EVPL, F8A3, FA2H, FABP4, FABP6, FAM131C, FAM151A, FAM216B, FBP2, FCAMR, FCER2, FCRL4, FDCSP, FGF14, FGF23, FIBCD1, FOXA1, FOXD4L6, FOXG1, FOXP3, FSTL5, GABRB2, GABRQ, GABRR2, GATA4, GBA3, GDF7, GFRA1, GFRA3, GJB3, GJB7, GLDC, GLRA3, GNG8, GOLGA6L6, GPHA2, GPM6A, GPR15, GPR158, GPR42, GPRC5D, GRB7, GSTM1, GSTT2, GTSF1, GUCA1A, H1-5, H2AB1, H2AB2, H2AB3, H2AC4, H2AC7, HAND2, HEPACAM2, HMX2, HOOK1, HOPX, HOXA10, HOXA11, HOXA7, HOXB9, HOXC11, HOXC5, HPDL, HTR3A, IBSP, ICOS, IGF2BP1, IGF2BP3, IGLL5, IGSF3, IGSF9, IL17RB, IL21, IL22RA1, IL22RA2, IL31RA, IL4, INA, INHBA, INPP5J, IP6K3, ITGBL1, JCHAIN, KCNH8, KCNK9, KCNN3, KDF1, KDM5D, KHDRBS2, KIAA1549L, KLHL14, KLK3, KLRC3, KRT14, KRT16, KRT17, KRT19, KRT5, KRT6A, LCN1, LCN10, LCN2, LCN8, LGALS12, LHFPL3, LHX3, LHX8, LILRA4, LIM2, LIN28B, LMO2, LMO3, LOC102724197, LRRC14B, LRRC15, LYPD6B, MACROD2, MAGEA9, MAGEA9B, MAGEB2, MAL, MAPK10, MARCO, MFAP2, MIOX, MME, MMP1, MMP12, MMP20, MMP3, MMP7, MMP8, MS4A12, MS4A15, MSX2, MT-ATP8, MT-ND4L, MT1G, MT1H, MT1M, MUC16, MUSK, MUSTN1, MYEOV, MYO18B, MYO3A, MYOCD, MYRIP, NAPSA, NBPF26, NDP, NEUROD1, NIBAN3, NKX2-3, NKX6-2, NKX6-3, NLGN4Y, NLRP11, NLRP2, NLRP4, NLRP7, NOL4, NPFF, NPHS1, NPIPA5, NPIPA8, NPIPB15, NPPC, NPTX1, NPTX2, NPY1R, NPY5R, NR5A1, NTS, NUTM2E, NUTM2F, NXPH4, OCA2, OGDHL, OLR1, OMD, OR13A1, OR2A7, OR2B6, ORM1, ORM2, OTP, OVOL2, PADI2, PAGE5, PAX2, PAX9, PCSK5, PDIA2, PDZK1IP1, PEG10, PHEX, PHF21B, PI15, PIGY, PITX1, PKP3, PLA2G2A, PLD4, PLP1, PODXL2, POF1B, POPDC3, POTEF, POTEG, POU3F3, POU4F1, PPIAL4E, PPP4R4, PRAME, PRIMA1, PRR18, PRSS1, PRSS51, PSMA8, PTPRQ, PTPRR, PTPRT, PWP2, PXDNL, PYGO1, RAB25, RAD51AP2, RASAL1, RASL11A, RAX, RBMXL2, REG4, RERGL, RFPL4A, RGS8, RIC3, RNF183, ROBO2, RPS4Y1, RSPH6A, RYR2, S100A8, S100Z, SAA1, SAMD7, SCARA5, SCGB3A1, SCML2, SCN2A, SERPINA11, SERPINA12, SERPINA5, SERPINA9, SFRP2, SFRP4, SFTPB, SH3GL2, SHISA3, SHISA8, SHROOM3, SIGLEC12, SIGLEC15, SIGLEC6, SIK1, SLC16A9, SLC1A1, SLC6A5, SMIM22, SNAP91, SOX2, SOX5, SOX9, SPINK2, SPOCK3, SPTBN2, SPTSSB, SRCAP, SRMS, STAG3, STEAP1, STMN2, STXBP6, SYT17, TAS1R1, TBC1D26, TBC1D3I, TBX10, TBX5, TCF21, TCL1A, TCL1B, TFAP2C, TFPI2, THRSP, THSD7B, TMEFF2, TMEM132C, TMPRSS6, TMSB4Y, TNFAIP6, TNFRSF13B, TNFSF11, TP63, TPSAB1, TPSB2, TPSD1, TREM1, TREML4, TRIM31, TRIM36, TRIM55, TRIM63, TRPM4, TSPAN8, TUBB4A, UCHL1, UCN2, UGT2B15, UGT2B17, UGT3A2, USP2, USP44, USP9Y, UTS2, UTS2R, UTY, VIL1, VPREB3, VSIG4, VSTM2B, WNT2, WNT3, WT1, XK, XKRX, ZBED6, ZBTB32, ZC2HC1B, ZFP57, ZFY, ZIC2, ZIC5, ZNF385C, ZNF711, ZNF730, ZNF732, ZNF804A, ZPBP
Column: 41467_2019_11415_MOESM6_ESM.xls-top_500_genes-DLBC
Caption: in each tumor type and found that many developmental pathways were enriched (Supplementary Data **3**)  Supplementary Data 3

Genes (499): A1CF, A2ML1, ACTL8, ADAMTS20, ADGRG7, ADH1C, ADH7, AGR2, AGR3, AKR1C2, AKR7A3, ALDOB, ALPI, ALX1, AMTN, ANKS4B, ANXA10, ANXA8, ANXA8L1, AOC1, APOBEC1, AQP5, ARHGEF38, ARL14, ARSL, ATOH1, ATP12A, ATP13A4, ATP6V0A4, AZGP1, B4GALNT4, BARX1, BCAS1, BCL2L15, BEX2, BNC1, BNIP5, BPIFB1, BTNL3, BTNL8, C11orf86, C11orf87, C2orf72, C4BPA, C9orf152, CA8, CACNA1B, CALML3, CALML5, CAPN13, CAPN14, CAPN8, CAPN9, CAPNS2, CARD18, CCDC190, CCK, CCL15, CCNA1, CDH17, CDHR1, CDHR2, CDHR5, CDKN2A, CDSN, CDX1, CDX2, CEACAM5, CEACAM6, CEACAM7, CEMP1, CERS3, CFTR, CIDEC, CLCA2, CLCA4, CLDN18, CLDN2, CLDN3, CLDN8, CLEC2L, CLRN3, CNFN, CNTN1, CNTN5, COL11A1, COL17A1, CRCT1, CREB3L3, CRISP3, CRNN, CSAG1, CSTA, CT45A10, CT83, CTSE, CWH43, CYP24A1, CYP26A1, CYP2C19, CYP4F22, DAPL1, DCDC2, DDC, DEFB103A, DEFB103B, DEFB4A, DIRAS2, DLX3, DLX5, DLX6, DMBT1, DMRT2, DMRTA2, DSC1, DSC3, DSG1, DSG3, ECHDC3, EDN3, EFNA2, ELAPOR1, EN1, EN2, ENTPD8, EPGN, EPHX3, EPS8L3, ERLN, ERN2, EVX1, F5, FABP1, FAM25A, FAM3B, FAM3D, FAT2, FDCSP, FER1L6, FETUB, FGB, FGF19, FGFBP1, FLG, FOLR1, FOXA2, FOXA3, FOXE1, FOXJ1, FOXL2, FOXN1, FREM2, FSTL4, FUT6, FZD10, GABRE, GABRQ, GAL, GALNT14, GAST, GATA4, GBP6, GCNT3, GDA, GJB1, GJB6, GOLT1A, GP2, GPA33, GPD1, GPR15LG, GPR27, GPR35, GPR50, GPR87, GRP, GSDMC, GSTA1, GSTM1, H2AC18, HABP2, HCAR2, HEPACAM2, HEPHL1, HGD, HHLA2, HKDC1, HMGCS2, HNF1A, HNF1B, HNF4A, HNF4G, HORMAD1, HOXC12, HOXD10, HOXD11, HOXD13, HS3ST6, HS6ST2, HTR2C, IGFL1, IHH, IL20RB, IL36A, IL36B, IL36G, IL36RN, INA, IRX1, IRX4, IRX6, ISL1, ITLN1, IVL, KHDC1L, KIF12, KLHDC7A, KLK12, KLK13, KLK5, KLRG2, KPRP, KRT1, KRT13, KRT14, KRT15, KRT16, KRT17, KRT20, KRT24, KRT31, KRT34, KRT4, KRT5, KRT6A, KRT6B, KRT6C, KRT7, KRT74, KRT75, KRT78, KRTDAP, LCE3D, LCE3E, LGALS4, LGALS7, LGALS7B, LGI3, LHX5, LIPK, LMO1, LPAR3, LRRC26, LRRC31, LTF, LY6D, LY6K, LYLDT1, LYPD2, LYPD3, MAGEA1, MAGEA11, MAGEA12, MAGEA2, MAGEA2B, MAGEA3, MAGEA4, MAGEA6, MAGEA9B, MAL, MEP1A, MGAM2, MIA, MLPH, MOGAT2, MS4A8, MSLN, MSMB, MUC12, MUC13, MUC15, MUC16, MUC17, MUC2, MUC21, MUC22, MUC3A, MUC4, MUC5AC, MUC5B, MUC6, MYO1A, MYO3A, MYO7B, MYRF, NALF2, NCCRP1, NEFL, NHERF4, NHLH2, NIPAL4, NKAIN2, NKX1-2, NKX2-5, NKX2-8, NLRP2, NPBWR1, NPC1L1, NR0B2, NR1I2, NTRK2, NTS, ODAM, OGDHL, OLFM4, ONECUT2, OTOP3, PADI1, PCK1, PCLO, PCSK1N, PDX1, PEG10, PF4, PGC, PGCKA1, PGLYRP3, PGLYRP4, PHGR1, PI3, PIGR, PIK3C2G, PIP5K1B, PIWIL1, PKDCC, PKP1, PLA2G2A, PLA2G4E, PLEKHB1, PLEKHG4B, PLEKHS1, PLPPR1, PNLIPRP3, POPDC3, POTEE, POTEF, POU2AF2, POU3F1, POU6F2, PPP1R14D, PPP1R1B, PPP2R2C, PRAME, PRAP1, PRKCG, PROM1, PRR15L, PRSS2, PRSS21, PSCA, PTH2R, PTHLH, PTPRZ1, QRFPR, RBM11, RBP4, REG1A, REG3A, REG4, RHCG, RIMBP3B, RNASE7, RNF186, RPTN, S100A2, S100A7, S100A7A, S100A8, S100A9, S100P, S1PR5, SACK1C, SAGE1, SBSN, SCAND3, SCEL, SCNN1B, SDR9C7, SEMG1, SERPINA1, SERPINA3, SERPINA4, SERPINB11, SERPINB13, SERPINB2, SERPINB3, SERPINB4, SFRP4, SFTA2, SGK2, SH3GL3, SHH, SI, SIX2, SLC17A4, SLC34A2, SLC35F3, SLC39A2, SLC39A5, SLC44A4, SLC4A4, SLC6A11, SLC6A15, SLC6A19, SLC6A2, SLC6A20, SLCO1B3, SLURP1, SMIM22, SMIM24, SOSTDC1, SOX15, SOX2, SOX21, SP9, SPDEF, SPINK1, SPINK4, SPINK7, SPOCK3, SPRR1A, SPRR1B, SPRR2A, SPRR2B, SPRR2D, SPRR2E, SPRR2F, SPRR2G, SPRR3, SPRR4, SSTR1, SULT1C2, SULT4A1, SUSD4, SYT13, TBC1D3C, TBC1D3D, TCN1, TENM2, TESC, TFF1, TFF2, TFF3, TGM1, TGM3, TINAG, TINCR, TLX1, TM4SF20, TM4SF4, TM4SF5, TMC5, TMEM139, TMEM40, TMEM82, TMPRSS11A, TMPRSS11B, TMPRSS11D, TMPRSS11E, TMPRSS11F, TMPRSS3, TOX3, TP53AIP1, TP63, TRIM10, TRIM15, TRIM31, TRIM40, TRIM54, TSPAN8, TTLL6, UCHL1, UGT2A3, UGT2B17, UNC5CL, UPK1B, USH1C, USH1G, VAX1, VIL1, VNN1, VSIG2, WFDC5, WNT3A, WNT7A, ZG16B, ZIC1, ZIC4, ZNF750
Column: 41467_2019_11415_MOESM6_ESM.xls-top_500_genes-ESCA
Caption: in each tumor type and found that many developmental pathways were enriched (Supplementary Data **3**)  Supplementary Data 3

Genes (494): AADACL2, ABO, ACER1, ACTA1, ACTC1, ACTN2, ADAMTS20, ADH1C, ADH7, AJAP1, ALDH1A1, ALDH3A1, ALOX12B, ALX1, AMIGO3, AMTN, ANKRD1, ANKRD34B, APOBEC2, AQP5, ARG1, ARPP21, ASB5, ASPRV1, ATP12A, ATP13A4, ATP13A5, ATP1A2, AZGP1, BPIFB1, BPIFC, C10orf71, C11orf87, C6orf15, CA3, CACNA1B, CACNA1S, CACNG1, CACNG4, CACNG6, CALML5, CAPN13, CAPN14, CARD18, CASP14, CASQ2, CAV3, CCDC190, CCDC68, CCNA1, CD79A, CDH16, CDKN2A, CDKN2B, CDSN, CDX2, CEACAM5, CEACAM7, CFAP47, CGB8, CHGB, CHIT1, CHL1, CHRM3, CHRNA1, CHRND, CHRNG, CKM, CLCA4, CLDN10, CLDN17, CLDN22, CLDN3, CLDN8, CLEC2L, CNFN, CNGB1, CNNM1, CNTN5, CNTNAP2, COCH, COL11A1, COL22A1, COMP, COX6A2, CP, CPA6, CRCT1, CRISP3, CRNN, CSAG1, CSRP3, CST1, CTAGE15, CTAGE6, CWH43, CXCL10, CXCL11, CYP26A1, CYP4B1, CYP4F22, CYP4Z1, DACT2, DAPL1, DCANP1, DDI2, DDIT4L, DDX3Y, DEFB103A, DEFB103B, DEFB4A, DEFB4B, DES, DMBT1, DMRT2, DMRTA2, DRC11, DSC1, DSCAM, DSG1, DUSP26, ECHDC3, EEF1A2, EIF1AY, ELAVL2, ELF5, ELFN2, ENDOU, ENPP5, EPGN, EPHA7, EPHX3, ERAP2, EREG, EYA2, F8A3, FABP4, FAM25A, FAM25C, FAM25G, FAM3B, FAM3D, FDCSP, FETUB, FEZF1, FGF19, FLG, FLRT3, FOLR3, FOXA1, FOXA2, FOXG1, FOXI3, FOXJ1, FOXL2, FREM2, FUT6, GAL, GATA4, GDA, GDPD2, GJB7, GLS2, GOLGA6L1, GOLGA6L6, GP1BB, GPR158, GPR50, GPX2, GRP, GSDMA, GSTA1, GSTM1, GSTT2, HEPHL1, HHATL, HNF4G, HORMAD1, HOXA13, HOXA7, HOXB13, HOXB9, HOXC10, HRC, HS3ST6, HSFX2, HSPB3, HSPB7, HTR2C, HTR3A, IGF2BP1, IGFL1, IGFL2, IGFL3, IGLL5, IL20, IL36A, IL36B, IL36RN, IL38, INA, IP6K3, IRX1, IRX6, ISL1, JCHAIN, KANK4, KCNJ18, KCNS1, KDM5D, KLHL40, KLHL41, KLK12, KLK13, KLK5, KLK6, KLK7, KPLCE, KPRP, KRT1, KRT10, KRT13, KRT19, KRT2, KRT24, KRT4, KRT6C, KRT7, KRT75, KRT77, KRT78, KRT79, KRTDAP, LCE1A, LCE1F, LCE2A, LCE2B, LCE2C, LCE2D, LCE3A, LCE3C, LCE3D, LCE3E, LGALS7, LHX1, LHX9, LINGO2, LIPN, LMOD2, LMOD3, LRAT, LRRN1, LTF, LY6G6C, LYPD2, LYPD8, M1AP, MAB21L2, MAGEA1, MAGEA11, MAGEA12, MAGEA2, MAGEA2B, MAGEA3, MAGEA4, MAGEA6, MAGEA9B, MAGEB2, MAL, MAP7D2, MB, MGST1, MMP10, MMP13, MPPED1, MROH2A, MSI1, MSLN, MSMB, MUC16, MUC21, MUC4, MUC5AC, MUC5B, MUCL1, MUSTN1, MYBPC1, MYBPC2, MYBPH, MYF6, MYH1, MYH2, MYH6, MYH7, MYH8, MYL1, MYL11, MYL2, MYO18B, MYO3A, MYOD1, MYOG, MYOT, MYOZ1, MYOZ2, MYPN, NALF2, NEB, NEFM, NEU2, NGB, NHLH2, NKAIN2, NKX2-3, NKX2-5, NLGN4X, NLGN4Y, NLRP10, NLRP2, NLRP7, NMRK2, NOS1, NPBWR1, NPIPA8, NPPC, NR2E1, NRAP, NTRK2, NTS, NUTM2E, OCA2, ODAM, OGDHL, OLFM4, OTOP3, OXGR1, PAX3, PAX7, PCDH19, PCLO, PEG10, PGAM2, PI16, PI3, PIGR, PIGY, PIK3C2G, PLA2G2F, PLA2G4E, PLPPR1, PNLIPRP3, POU3F3, POU4F1, POU6F2, PPP1R1B, PPP1R27, PPP1R3A, PRAME, PRDM13, PRKAA2, PRKAG3, PRR9, PRSS21, PRSS3, PSAPL1, PSORS1C2, PTH2R, PWP2, QRFPR, RAPSN, RBFOX1, RBM11, RBM24, RDH12, RHCG, RIMBP3B, RNF183, ROS1, RPE65, RPS4Y1, RPTN, RTP3, S100A12, S100A7, S100A7A, SBSN, SCAND3, SCGB1A1, SCN2A, SCN4A, SDR9C7, SERPINA3, SERPINB11, SERPINB12, SERPINB3, SERPINB4, SFRP4, SGCA, SGCG, SIK1, SLC34A2, SLC6A14, SLC6A2, SLC7A4, SLCO1A2, SLCO1B3, SLN, SLURP1, SMIM22, SMPX, SMYD1, SNX31, SOST, SOSTDC1, SOX1, SOX21, SPDYC, SPESP1, SPINK6, SPINK7, SPOCK3, SPRR1A, SPRR2A, SPRR2B, SPRR2D, SPRR2E, SPRR2F, SPRR2G, SPRR3, SPRR4, SRL, STATH, STEAP1B, SULT1E1, SULT4A1, TBC1D3C, TBC1D3D, TBL1Y, TCAP, TCHH, TCHHL1, TCN1, TCP11, TDRD5, TF, TGM3, TGM6, TH, THBS4, TLR9, TLX1, TLX3, TMPRSS11A, TMPRSS11B, TMPRSS11E, TMPRSS2, TMSB4Y, TNNC1, TNNC2, TNNI1, TNNI2, TNNI3, TNNT3, TOX3, TP53TG3, TP53TG3D, TPSD1, TRDN, TRIM54, TRIM63, TRIML1, TSKS, TSPAN8, UGT8, UNC45B, UNC93A, UPK1B, USP9Y, UTY, VAX1, VGLL2, VSIG8, VTCN1, VWDE, WDR72, WFDC12, WFDC2, WIF1, WNK2, XIRP2, YBX2, ZFY, ZIC1, ZIC4
Column: 41467_2019_11415_MOESM6_ESM.xls-top_500_genes-HNSC
Caption: in each tumor type and found that many developmental pathways were enriched (Supplementary Data **3**)  Supplementary Data 3

Paper: PMC6687785 (part 1 of 4)
